Paper: PMC12809584
Gene lists read by software from the paper's tables and supplementary files (Rummagene). Names were converted to human gene symbols, whatever the organism studied; row order is not kept.

Column: zcaf058_supplemental_file.pdf-0-Target
Genes (6): FBL, GAPDH, NPM1, NUCLEOLIN, TCOF1, UBTF
